Source: Rummagene, which extracts columns of genes from supplementary tables. Genes are given as human symbols even where the study used another organism, and not in the table's order.

Genes (32): BTLA, CD22, CD226, CD28, CD72, CD84, CEACAM1, CLEC1A, CLEC1B, CLEC4A, CTLA4, HCST, KIR2DL1, KLRC1, KLRC2, KLRF1, LAIR1, LILRB1, LILRB2, LILRB3, LILRB4, LILRB5, LY9, NFAM1, PECAM1, SIGLEC5, SIGLEC7, SIGLEC8, SIGLEC9, SLAMF1, TIGIT, TYROBP
Column: pnas.2212987120.sd01.xlsx-FCR_of_immune_receptors-Receptor_Tail
Caption: Dataset S01 (XLSX)  Click here for additional data file

Genes (26): BTLA, CD22, CD226, CD28, CD84, CLEC1A, HCST, KIR2DL1, KLRC1, KLRC2, KLRF1, LAIR1, LILRB1, LILRB2, LILRB3, LILRB4, LILRB5, LY9, NFAM1, PECAM1, SIGLEC5, SIGLEC7, SIGLEC8, SIGLEC9, TIGIT, TYROBP
Column: pnas.2212987120.sd01.xlsx-IDR_tails_by_Metapredict-Receptor_Tail
Caption: Dataset S01 (XLSX)  Click here for additional data file

Genes (22): BTLA, CD22, CD226, CD28, CLEC1A, KLRC1, KLRC2, LAIR1, LILRB1, LILRB2, LILRB3, LILRB4, LILRB5, LY9, NFAM1, PECAM1, SIGLEC5, SIGLEC7, SIGLEC8, SIGLEC9, TIGIT, TYROBP
Column: pnas.2212987120.sd01.xlsx-Fig_S1C_D_E-Cytosolic_tail_sequences_predicted_to_be_IDRs
Caption: Dataset S01 (XLSX)  Click here for additional data file

Genes (23): BTLA, CD22, CD226, CD28, CLEC1A, HCST, KLRC1, KLRC2, LAIR1, LILRB1, LILRB2, LILRB3, LILRB4, LILRB5, LY9, NFAM1, PECAM1, SIGLEC5, SIGLEC7, SIGLEC8, SIGLEC9, TIGIT, TYROBP
Column: pnas.2212987120.sd01.xlsx-Fig_S1C_D_E-Cytosolic_tail_sequences_predicted_to_be_IDRs_1
Caption: Dataset S01 (XLSX)  Click here for additional data file

Genes (24): BTLA, CD22, CD226, CD28, CLEC1A, HCST, KIR2DL1, KLRC1, KLRC2, LAIR1, LILRB1, LILRB2, LILRB3, LILRB4, LILRB5, LY9, NFAM1, PECAM1, SIGLEC5, SIGLEC7, SIGLEC8, SIGLEC9, TIGIT, TYROBP
Column: pnas.2212987120.sd01.xlsx-NCPR_of_predicted_IDR_tails-NCPR_values_of_the_tail_sequences_that_were_predicted_to_be_IDRs_36_of_48
Caption: Dataset S01 (XLSX)  Click here for additional data file

Genes (22): BTLA, CD22, CD226, CLEC1A, KIR2DL1, KLRC1, KLRC2, LAIR1, LILRB1, LILRB2, LILRB3, LILRB4, LILRB5, LY9, NFAM1, PECAM1, SIGLEC5, SIGLEC7, SIGLEC8, SIGLEC9, TIGIT, TYROBP
Column: pnas.2212987120.sd01.xlsx-Kappa_analysis-immune_receptors-Receptor_Tail
Caption: Dataset S01 (XLSX)  Click here for additional data file

Genes (20): HRAS, NRAS, RAC1, RAC2, RAC3, RALA, RALB, RAP1A, RAP1B, RAP2A, RERG, RHOC, RHOG, RHOQ, RIT1, RND1, RRAGA, RRAGC, RRAS, RRAS2
Column: pnas.2212987120.sd01.xlsx-Peripheral_membrane_proteins-Name
Caption: Dataset S01 (XLSX)  Click here for additional data file

Paper: PMC9910492
